Source: Rummagene, which extracts columns of genes from supplementary tables. Genes are given as human symbols even where the study used another organism, and not in the table's order.

Genes (12): BBS9 C12orf57 C2 C3 C4A C5 C6 C7 C9 PLAC8 SUPT20H TBL1XR1
Column: pone.0065746.s002.doc-0-COI_haplotype
Caption: the Environment (U.prot PNM-2011-0010400-13/05/2011). Additional specimens were obtained from public Museums and Research Institutions (**Table S1**)  Additional information on Zerynthia polyxena and Z. cassandra samples analysed in this study.(DOC)  Click here for additional data file

Paper: PMC3675026
